Paper: PMC7338803
Source: Rummagene, which extracts columns of genes from supplementary tables. Genes are given as human symbols even where the study used another organism, and not in the table's order.

Column: EMMM-12-e11099-s005.xlsx-KEGG_CELL_CYCLE-Unnamed_1
Caption: them, there was a significant enrichment in cell cycle‐related genes (Fig 2A and B, **Dataset EV2**)  Dataset EV2  Click here for additional data file
Genes (42): BUB1 BUB1B CCNA2 CCNB1 CCNB2 CCND1 CCND3 CCNE1 CCNE2 CDC20 CDC25A CDC45 CDC6 CDC7 CDK1 CDK2 CDKN1C CDKN2D CHEK1 CHEK2 DBF4 E2F1 E2F2 ESPL1 GADD45G MAD2L1 MCM2 MCM3 MCM4 MCM5 MCM6 MCM7 ORC1 ORC6 PKMYT1 PLK1 PRKDC PTTG1 RBL1 SFN SMC1A TTK
